Paper: PMC12546687
Source: Rummagene, which extracts columns of genes from supplementary tables. Genes are given as human symbols even where the study used another organism, and not in the table's order.

Column: mmc1.pdf-0-Gene_name
Genes (17): APEX2, ATF6B, BASP1, CA12, CDH6, CST3, LIN28A, MMACHC, MRPL45, MT1E, NSG1, NTSR1, PRRT3, SPAG17, SPINT2, TIPE3, ZW10

Column: mmc1.pdf-4-Gene_name
Genes (17): ACKR3, ADCYAP1R1, AFAP1L2, CLDN14, COCH, DEPP1, DOK6, EGFLAM, EGLN3, HS3ST3B1, JRK, LRRC4, PFKFB4, PRSS2, PTGER3, PWWP2B, STC1
